Paper: PMC6333444
Source: Rummagene, which extracts columns of genes from supplementary tables. Genes are given as human symbols even where the study used another organism, and not in the table's order.

Column: elife-39856.nxml--At_or_near
Caption: ZC3HC1, and ABO are reported at genome-wide significance for the first time (Figure 3; **Table 2**)  Bayesian GWAS using mortality risk factors reveals seven additional genome-wide significant variants.At or near – Gene or set of genes nearest to the index SNP; rsID – The index SNP with the lowest P value in the risk factor-informed analysis. Chr – Chromosome; Position – Base-pair position on chromosome (GRCh37); A1 – the effect allele, increasing lifespan; Freq1 – Frequency of the A1 allele; Years1 – Years of life gained for carrying one copy of the A1 allele; SE – Standard Error; CES P – the P value for the Wald test of association between imputed dosage and cox model residual, under the assumption of common effects between sexes. Risk – mortality risk factors associated with the variant (p < 3.81 × 10−5, accounting for 82 independent SNPs and 16 independent factors). BF P – Empirical P value derived from permutating Bayes Factors. See Table 2—source data 1 for the causal estimate of each risk factor. See Table 2—source data 2 for all SNPs significant at FDR < 1%.10.7554/eLife.39856.014Table 2—source data 1.Bayesian GWAS - Multivariate effect estimates for the 16 traits chosen by the AIC based stepwise model selection.The multivariate MR identified 16 traits (58 tested, see McDaid et al., 2017 for an exhaustive list) with significant causal effect on lifespan and used the effect estimates to create the prior assumption of the expected effect size of each variant on lifespan, in the (Bayesian) iGWAS. Effect Estimate – the estimated effect of standardized trait on standardized lifespan, in multivariate model. SE – the standard error of the estimated effect, in multivariate model. P – the P value (two sided) from MR, for testing association between standardized trait and standardized lifespan, in multivariate model.10.7554/eLife.39856.015Table 2—source data 2.82 SNPs significantly associated with lifespan at 1% FDR and the SNP’s associations with risk factors.Bayesian iGWAS was performed using observed association results from CES GWAS and priors from 16 risk factors selected by AIC based stepwise model selection. Bayes Factors were calculated to compare effect estimates observed in the conventional GWAS to the prior effect computed. Empirical P values were assigned using a permutation approach and further corrected for multiple testing using Benjamini-Hochberg correction. Chr – Chromosome, Position – Base-pair position on chromosome (GRCh37), A1 – Effect Allele, Freq1 – Frequency of the A1 allele (from conventional GWAS), Beta1 (from conventional GWAS), SE – Standard Error of Beta1, Years – Years of lifespan gained for carrying one copy of the A1 allele (from conventional GWAS), P – P value (from conventional GWAS), PriorEffect – Prior effect estimate calculated from the summary statistics data for the 16 risk factors identified, PriorSE – Standard Error of the prior effect estimate, LogBF – Log of the observed Bayes Factor, P_BF – Empirical P va [...]
Genes (5): ABO, IGF2R, POM121C, TMEM18, ZC3HC1

Column: elife-39856-table2-data2.xlsx-iGWAS_1_FDR-At_or_near
Caption: independent SNPs associate with lifespan when allowing for a 1% false discovery rate (FDR) (**Table 2—source data 2**)  82 SNPs significantly associated with lifespan at 1% FDR and the SNP’s associations with risk factors.Bayesian iGWAS was performed using observed association results from CES GWAS and priors from 16 risk factors selected by AIC based stepwise model selection. Bayes Factors were calculated to compare effect estimates observed in the conventional GWAS to the prior effect computed. Empirical P values were assigned using a permutation approach and further corrected for multiple testing using Benjamini-Hochberg correction. Chr – Chromosome, Position – Base-pair position on chromosome (GRCh37), A1 – Effect Allele, Freq1 – Frequency of the A1 allele (from conventional GWAS), Beta1 (from conventional GWAS), SE – Standard Error of Beta1, Years – Years of lifespan gained for carrying one copy of the A1 allele (from conventional GWAS), P – P value (from conventional GWAS), PriorEffect – Prior effect estimate calculated from the summary statistics data for the 16 risk factors identified, PriorSE – Standard Error of the prior effect estimate, LogBF – Log of the observed Bayes Factor, P_BF – Empirical P value from a permutation approach for the log Bayes Factor. Final columns show the P value of each SNP in the studies used to calculate the prior, if the P value is significant after Bonferroni multiple testing correction (p < 3.81 × 10−5, 82*16 tests) the cell is shaded green. Counts of these significant associations by SNP/trait are shown in the final column/row
Genes (54): ABO, ADCY9, APOE, BANK1, BCL11A, BEND3, BNC2, CC2D2A, CDAN1, CHRNA4, CMIP, CNTD1, CRYZL2P-SEC16B, CWH43, DHX58, FAM89A, FOXO3, FRRS1L, FUT2, GADD45G, GBF1, GDPD5, HP, HTT, JAM3, JCAD, KCNH3, KCNK3, KCNMB3, KIF6, KLHL36, LAMA5, LDLR, LPL, LRP1B, LRP8, MAGI3, MAP3K4, MIER3, PCDH9, PDE3A, PLPP3, PNLDC1, POM121C, SCARB1, SDCCAG8, SLCO1B1, SYNE1, TMEM18, TOX, USP28, VAPA, YLPM1, ZC3HC1

Column: elife-39856-table1-data3.xlsx-Catalog_Disease_Lookup-At_or_near
Caption: of disease for known associations with SNP or close proxies (r2 > 0.6), see **Table 1—source data 3**  Known associations with genome-wide significant lifespan loci.Genome-wide significant associations from the GWAS catalog and PhenoScanner are reported for the lead SNP and proxies (r2 > 0.6). Similar associations have been grouped, keeping the most significant association and the shortest trait name (Trait). At or near – Gene or cluster of genes in close proximity to lead SNP; A1 – the effect allele, increasing lifespan; A0 – the reference allele. Freq1- Frequency of the A1 allele in the original study, or if missing, averaged from all associations; Beta1 – the reported effect on the trait for carrying one copy of the A1 allele; SE – Standard Error; P – P value; Disease – the type of lifespan-shortening diseases linked to the trait, or ‘other’ if the link is unclear or multiple disease links exist
Genes (8): APOE, HLA-DQA1, HP, HTT, KCNK3, LDLR, LPA, MAGI3

Column: elife-39856-supp3.xlsx-SOJO_Summary-Evidence_of_allelic_heterogeneity_of_the_lifespan_loci_via_identification_of_secondary_associations_using_SOJO; elife-39856-supp3.xlsx-SOJO_All-Detailed_results_of_the_fine-mapping_analysis_by_SOJO; elife-39856-fig5-data1.xlsx-SNP_associations-At_or_near; elife-39856-fig5-data2.xlsx-SNP_sex-age_interactions-Unnamed_0
Caption: the most heterogeneous loci with at least 25 variants per locus showing independent effects (**Supplementary file 3**)  Evidence of allelic heterogeneity of the lifespan loci via identification of secondary associations using SOJO.This Excel workbook contains two sheets. The first sheet is a summary of the number of additional variants identified by SOJO per locus. The second sheet is a detailed list of all variants identified by SOJO per locus, their allele frequencies, and their independent effects
Genes (15): ABO, APOE, FOXO3, HLA-DQA1, HP, HTT, IGF2R, KCNK3, LDLR, LPA, MAGI3, POM121C, TMEM18, ZC3HC1, ZW10

Column: elife-39856-fig7-data1.xlsx-LVE_associations-Unnamed_1
Caption: lung adenocarcinomas. Other cancers – SNPs associated with cancers other than lung cancer (see **Figure 7—source data 1**)  List of genome-wide significant disease variants, their association with disease in UK Biobank and their lifespan variance explained.Genome-wide significant disease SNPs from the GWAS catalog are listed with the amount of lifespan variance explained (LVE), with disease-protective alleles signed positively when increasing lifespan and signed negatively when decreasing lifespan. SNPs with limited evidence of an effect on lifespan are greyed out: an FDR cut-off of 1.55% is applied simultaneously across all diseases, allowing for one false positive among all significant SNPs. Secondary pleiotropic SNPs (i.e. those associating strongly with another one of the diseases, as assessed by PheWAS in UK Biobank) are coloured, as less relevant to the disease in question. Of these, turquoise SNPs show one or more alternative disease associations in the same direction and at least twice as strong (double Z statistic) as the principal disease, while brown SNPs show one or more significant associations with alternative disease in the opposite direction that explains the negative association of the disease-protective SNP with lifespan. Of specific interest is the SNP near MAGI3, which is reported as a breast cancer SNP but associates more strongly with CVD in UK Biobank and shows no evidence of sex-specific effects on lifespan. However, we do not classify it as a CVD SNP as its main effect on lifespan is likely due to protection from autoimmune disease by a nearby missense variant (rs6679677_C, r2 > 0.6, 95% CI log OR type one diabetes –0.74 to –0.46 (Cooper et al., 2008); rheumatoid arthritis −0.66 to −0.50 (Raychaudhuri et al., 2008), and carrying these diseases can reduce life expectancy up to 13 years (Myllykangas-Luosujärvi et al., 1995; Livingstone et al., 2015). Similarly, the HLA-DQA1 locus also associates most strongly with autoimmune disease and is therefore absent from the analysis. At or near – Gene, cluster of genes, or cytogenetic band in close proximity to lead variant. Chr – Chromosome. Position – Base-pair position on chromosome (build GRCh37). A1 – Allele protecting from disease or disease risk factors. Freq1 – Frequency of the disease-protective allele in the discovery + replication sample. Years – Years of lifespan gained for carrying one copy of the A1 allele. P – P value for association with lifespan under CES assumption (left), P value for genome-wide significant association with disease as reported in the GWAS catalog (right). Q – Benjamini-Hochberg FDR-corrected P value for association with lifespan. LVE – Lifespan variance explained, signed positively when A1 increases lifespan and negative when A1 decreases lifespan. Pleiotropic – SNP shows evidence of pleiotropy, see definition above. Trait – Disease trait reported in GWAS catalog. Beta1 – log OR for having the reported disease, or unit increase in risk factors ass [...]
Genes (344): ABCA7, ABCG8, ABHD2, ABO, ACOXL, ACSL1, ADAMTS9, ADCY5, ADNP, AIFM3, AKAP9, AKT1, ANK1, ANKRD55, ANKS1A, ANXA13, APOB, APOE, ARAP1, ARHGEF26, ARHGEF5, ARL15, ASTN2, ATAD5, ATG10, ATM, ATP2B1, ATP5MC1, ATXN7, BABAM1, BAG6, BAK1, BANK1, BARX1, BCAP29, BCAR1, BCAS3, BCKDHB, BCKDK, BCL11A, BCL2, BDNF, BECN1, BIN3, BMAL1, BNC2, BRIP1, BST1, CACNA1G, CAMK2D, CASP8, CASS4, CBX8, CCDC170, CCDC62, CCDC88C, CCND1, CCNE1, CD2AP, CD33, CDCA7, CDH13, CDKAL1, CDKL2, CDYL2, CENPE, CFTR, CHRNA4, CHRNB3, CIMAP1B, CLPTM1L, CLU, CMIP, CMSS1, CNNM2, COL4A2, COX18, CR1, CRADD, CST8, CTNNA2, CTSB, CUX1, CXXC1, CYP19A1, CYS1, DAZL, DGKB, DLG2, DMRT1, DPF3, EEFSEC, EFR3B, EHBP1, EIF2AK4, ELL, EPAS1, EPB41L4A, EPHA1, EXO1, F13A1, FAF1, FAM13A, FARP2, FERMT2, FGF5, FGF7, FGFR2, FOXO3, FOXP1, FTO, GAB2, GCH1, GCKR, GIPC2, GLP2R, GMNC, GOLPH3L, GPN1, GPNMB, GPR65, GUCY1A1, H1-1, HBEGF, HDAC9, HDGFL1, HEATR3, HELQ, HHEX, HHIPL1, HLA-DQA1, HMG20A, HNF1A, HNF1B, HNF4A, HOXD3, HPGDS, HTR3C, IER2, IGF2BP2, IL6, IL6R, ILRUN, INHBB, INPP5D, INPP5F, IP6K2, IRF4, ITGA6, ITGA8, ITPKB, ITPR1, ITPR2, JAZF1, JCAD, KCNJ11, KCNN4, KCNQ1, KITLG, KLF4, KLHL42, KLK3, KRT5, KRTCAP2, KSR2, L3MBTL3, LAMA3, LAMA5, LAMC3, LDLR, LEF1, LHFPL2, LHPP, LIMA1, LIPA, LIPC, LMTK2, LMX1B, LPA, LPL, LPP, LRIG1, LRRC31, MAD1L1, MAGI3, MAN2A1, MAP3K1, MAP4K4, MCCC1, MCM3AP, MDM4, MIA3, MLLT10, MLPH, MNS1, MRAS, MS4A6A, MTMR11, MTX1, NAALADL2, NAT2, NCAPG2, NCR2, NDUFAF2, NEDD9, NFIC, NKX3-1, NOA1, NOL10, NOS1, NOS3, NOTCH2, NR5A2, NRG1, NRXN3, OAS3, OCA2, ODF1, OPRM1, OSBPL6, PABPC4, PAX9, PCNX2, PCSK9, PDE7B, PDE8A, PDS5B, PEX14, PHACTR1, PICALM, PITPNB, PLEKHA1, PLPP3, POM121L2, POU2AF3, PPARG, PPP1R14A, PRC1, PREX1, PSCA, PTHLH, QPCT, RAD51B, RASA1, RASA2, RBFOX1, RBMS1, RCC2, RFWD3, RGS17, RGS22, RHOU, RHPN2, RIN3, RMDN2, RNF146, RPSA2, RSPO1, RTKN2, SAP30L, SCARB1, SCN2A, SEC16A, SEMA6D, SH3GL2, SIDT1, SKAP1, SLC24A4, SLC25A28, SLC25A44, SLC30A8, SLC45A2, SLC4A7, SMAD3, SMAD7, SMG6, SNCA, SORL1, SP140, SPPL2C, SPRY4, SSR3, STK39, STN1, SUB1, SUGP1, SWAP70, SYNJ1, TACC3, TBX1, TCF7L2, TCN2, TCTA, TENT5A, TET2, TFDP2, TGFB1, TGFBR2, TGM6, THADA, TIMM23B, TMC5, TMOD1, TNKS, TNRC6A, TNRC6B, TNS1, TNS3, TOX3, TP53INP1, TP63, TPM1, TRIB1, TRIM31, TUBA1C, TYR, UBAC2, UBE2E2, UBE2Z, UBE3C, UCK2, UCP1, VAMP8, WDR12, WDR43, WFS1, WNK1, XPNPEP3, ZBED6, ZBTB10, ZBTB7A, ZC3HC1, ZCWPW1, ZEB2, ZFP64, ZFPM1, ZMIZ1, ZNF257, ZNF728, ZNRF3, ZPR1, ZW10, ZWILCH, ZZEF1

Column: elife-39856-supp2.xlsx-SMR_eQTL-Unnamed_5
Caption: the PSORS1C3 locus (21 sites), APOE locus (nine sites), and HLA-DQA1 locus (four sites) (**Supplementary file 2**)  Predicted causal elements by SMR-HEIDI using expression and methylation QTL data.This Excel workbook contains two sheets. The first sheet lists the genes and tissues prioritised by SMR-HEIDI using GTEx expression data, while the second sheet lists the methylation sites prioritised using mQTL data
Genes (12): ALDH2, APOC1, CCHCR1, CEACAM19, CELSR2, CUX2, FES, FURIN, PSORS1C1, PSRC1, RCCD1, SLC22A1

Column: elife-39856-fig4-data1.xlsx-Longevity_Replication-Unnamed_0
Caption: or close proxies (r2 > 0.8) reach nominal replication (p < 0.05, one-sided test) (**Figure 4—source data 1**)  Replication of lead SNPs associating with lifespan using published longevity GWAS.At or near – gene, cluster of genes, or cytogenetic band near lead SNP; Proxy – the rsID of the nearest (r2) SNP reported by Deelen et al.; Chr – Chromosome; Position – Base-pair position (GRCh37); A1 – the effect allele, A0 – the reference allele, Freq1 – the frequency of A1 allele; Beta1 – the log hazard ratio (in self) for a carrier of 1 copy of A1; SE – standard error; P – P value for test of association between proxy and lifespan (for IVM replication this is one sided); Discovery – the combined GWAS of UKBB genomically British, UKBB other and LifeGen; Replication – the GWAMAs of Deelen et al. (2014) and Broer et al. (2015), recalibrated (using APOE) to log hazard ratios, combined using inverse-variance meta-analysis, and adjusted for sample overlap; Alpha – the ratio of effect size in replication to discovery (note as this was calibrated on APOE, that result was necessarily 1)
Genes (13): ABO, APOE, HLA-DQA1, HP, HTT, IGF2R, KCNK3, LDLR, LPA, MAGI3, POM121C, TMEM18, ZC3HC1
